Paper: PMC5713295
Gene lists read by software from the paper's tables and supplementary files (Rummagene). Names were converted to human gene symbols, whatever the organism studied; row order is not kept.

Column: ijms-18-02326.nxml--Unnamed_0
Caption: ratio, sensitivity, specificity, area under the curve (AUC), and statistical significance for each gene (**Table 2**)  The 18 genes in the VS were analyzed using Cutoff Finder to find the optimal cutoff for predicting OS. Genes that reach statistical significance (p < 0.05) are emboldenedGeneAHSPBAG1BLVRBCA1GMPRGPX4GUK1HBMHIPK3HLABHLACLDHANOP56PCGF5PPDPFPRDX5SLC38A5TCEB2
Genes (18): HLA-C GUK1 HLA-B PCGF5 HIPK3 HBM GMPR BAG1 ELOB NOP56 CA1 GPX4 BLVRB PRDX5 PPDPF SLC38A5 LDHA AHSP
